Paper: PMC12002758
Source: Rummagene, which extracts columns of genes from supplementary tables. Genes are given as human symbols even where the study used another organism, and not in the table's order.

Column: mmc1.docx-0-id
Genes (230): ABTB2, ACTA2, ACTBL2, ADGRF4, ADGRG2, AGMO, AKAP6, ALOX5AP, ALPP, ALS2CL, ANG, ANK2, ANKRA2, ANXA4, AOX1, APH1B, ARHGAP25, ARHGEF37, ARID5B, ASTN2, ATL1, ATP2B4, ATXN1, B4GALT1, BBC3, BCL7B, BTG1, BTG2, C14orf93, C1orf116, CAPN8, CAVIN2, CBLB, CCDC68, CCDC85A, CCDC92, CDC42BPG, CDC42EP3, CDH4, CEACAM1, CFH, CGB8, CHST14, CIDEC, CLCA2, CMKLR2, COBL, COL15A1, COL4A3, COL4A4, CTTN, CYFIP2, DAND5, DAW1, DDB2, DHRS9, DIO2, DLG5, DOK7, DSG2, EDA2R, EDN3, EEPD1, EFNB2, EIF3F, ELAPOR1, ELF3, ELFN2, EMC6, EMP1, EPCAM, EPN1, EPS8L2, EXD2, F3, FAS, FBXW10B, FDXR, FGD4, FGFBP1, FHDC1, FKBP5, FLRT2, FLRT3, G3BP2, GALNT5, GANAB, GAREM1, GDF6, GJD3, GPNMB, GPR87, GREM2, GRIN2C, HABP4, HAS2, HECW1, HES2, HSDL2, HSF2BP, HSPB8, HYPK, ID4, IL15, IL1R1, IL6R, INKA2, INPP5D, ITGB4, JARID2, KIAA1217, KIF1C, KIF3C, KITLG, KLF6, KLHL4, KMO, KPNA7, KRT6A, LAMB3, LMO7, LPCAT1, LRRC37A, LRRN2, MAML2, MAP2, MAP7, MARCKS, MDM2, MED11, MESD, MFN1, MGLL, MICAL2, MIMS2, MISP, MMP24, MMP24OS, MPZL3, MRO, MSRB3, MUC16, NECTIN4, NKAIN3, NR3C1, NTN1, NTN4, OGFR, OPN3, PALMD, PDGFC, PEMT, PERP, PKP2, PLA2G12A, PLAC1, POF1B, PPL, PPP1R3C, PRKAG2, PROC, PRSS23, PTGER4, PTK2B, PTPRB, RAC1, RBMS3, RHOB, RLN2, RNASE4, SCEL, SDC4, SEMA3E, SERPINB5, SERPINB7, SERPINE1, SERPINI1, SESN1, SESN2, SETD7, SFTPD, SLC16A4, SLC52A3, SMPDL3B, SNAI2, SNX10, STAT4, STOM, STON2, STX12, STYK1, SULF2, SULT2B1, SVEP1, SYNPO2, TAFA2, TCP11L1, TCTA, THRB, THSD1, THSD7A, TLCD4, TLE4, TM7SF3, TMEM117, TMEM164, TP63, TPM2, TPM4, TRIM29, TRIML2, TSC22D2, TSC22D3, TTC9, TTPAL, UFC1, UGT2B11, UPK3B, USP53, VAMP8, VPS53, VTCN1, WBP4, WIPF1, WNT9A, ZDHHC16, ZDHHC18, ZNF219, ZNF512, ZNF608

Column: mmc1.docx-1-id
Genes (133): ABCG1, ACBD7, ACOX2, ADAM11, ADGRB2, AFAP1L1, ALDOC, ALKBH1, ANKRD46, ANTXR2, ARHGEF40, ATP1A3, C2CD4C, CACNA1G, CACUL1, CASTOR1, CATSPER1, CCND1, CCNE1, CCNH, CDC20, CDC25C, CLDN12, COL13A1, CSF2, DACT3, DBNDD2, DBT, E2F5, ENTPD7, FBXO41, GALNT1, GAS2L3, GFPT2, GNB4, GNS, GPR137C, H1-3, H3C12, HAGHL, HPCAL4, HSPD1, IL16, IL27RA, ITGAX, KBTBD6, KBTBD8, KCNG4, KCNH2, KCNH3, KIF26A, KMT5C, LFNG, LIN52, LIN7C, LOC728392, LONRF1, LRIG1, LRRC41, LRRC8B, MALT1, MAP1A, MAP2K6, MAPK8IP1, MBOAT1, MED12L, MED7, MERTK, MMP9, NFE2L3, NFKBIE, NKX2-3, NRARP, NT5E, NUDT11, NUF2, OAF, OGDHL, ORMDL1, P2RY13, P2RY14, PCYOX1L, PHOSPHO1, PIF1, PIK3IP1, PLA2G4C, PLEKHO1, PLXND1, PPFIA3, PSRC1, PTK7, PURG, RAB37, RC3H2, RECK, RHEBL1, RIMKLA, RIN1, RMND5A, RPRML, RPS6KA5, RRM1, SAMTOR, SAPCD2, SBSN, SCAMP5, SCN1B, SERPINB9, SH2B3, SLC22A31, SLC2A4, SLC43A1, SLCO4A1, SOX8, SPRED1, SSR2, STMN3, TGOLN2, TIGD3, TIPE1, TMEM121, TMEM86A, TOP1, TPRG1L, TRAF1, TSN, TTYH2, VWA1, VWA5A, WARS1, WNK3, ZNF404, ZNF697
